Gene lists read by software from the paper's tables and supplementary files (Rummagene). Names were converted to human gene symbols, whatever the organism studied; row order is not kept.

Genes (6): CCL19, CCL21, CCL5, CCR7, CXCL8, XCL1
Column: v1.xml-Table_3-Gene

Paper: PMC3260472
